Gene lists read by software from the paper's tables and supplementary files (Rummagene). Names were converted to human gene symbols, whatever the organism studied; row order is not kept.

Genes (8): C6, CD80, HMX1, ATP5PF, TWF1, C7, ACKR2, CLIC1
Column: 12879_2025_11463_MOESM4_ESM.xlsx-user-20230831-HBV-4_DNA-Position

Paper: PMC12362960
